Source: Rummagene, which extracts columns of genes from supplementary tables. Genes are given as human symbols even where the study used another organism, and not in the table's order.

Genes (67): PRKCB, HP, KLRF1, DCAKD, RGS9, LILRB3, HSPA13, CP, KLRG1, GPRASP1, ANXA3, ARHGEF37, RCAN2, GZMK, CEBPE, BAHCC1, U2AF1L4, LRRCC1, ZNF467, PPP6R1, PDLIM2, COX6C, PPFIBP1, FAM117B, CCDC61, RSL24D1, EPHB6, MOB3A, SOX4, MEF2C, COPS2, ZNF513, ISM2, MAP4, OBSL1, ZNF804A, SRRM4, GJD3, CCR3, HSD17B1, BCL7A, CX3CR1, PTPN4, CABP2, CYB5D2, TMOD2, RHOB, NPDC1, NPHP4, HIP1R, KBTBD8, ANK3, KLF13, CEBPD, KLF4, SAMSN1, CNIH1, DENND5B, SH2D1A, GOSR1, CCL5, UNKL, LRFN1, SPTBN5, CD84, HK3, USP13
Column: peerj-10-13743-s002.xlsx-Sheet1-Unnamed_1
Caption: The top 20 most significantly DEGs with annotation  Click here for additional data file

Genes (1466): WDR76, MIDN, CPNE9, BEST4, TTBK1, EFCAB9, DENND4B, PCLAF, DENND6B, CLDN4, ALS2CL, SCN4B, TIPIN, ZDHHC20, B4GALT4, TMEM184A, HINT3, LRWD1, SEC14L4, NIPAL1, PNMT, PNPLA2, SHPRH, ADAMTS14, BICRA, UNKL, BICD2, SUN3, CASD1, KLF13, SLIRP, CPNE6, NPTX1, PRKDC, FBN1, RAB20, MYL7, RHBDF1, MAB21L3, HAT1, JUNB, ADAM33, NACC2, SMARCA5, DISC1, NCKAP5L, PHTF2, NGLY1, DPH6, P2RY10, NMUR1, UBAP1L, OSBPL8, SAMD8, CCNE2, STK25, SCAI, SERPINB9, ABHD17C, ZNF770, FOLR2, MTG1, COBL, C5orf24, ZSWIM4, MACROH2A2, RHOB, SLC35F5, RPS6KA2, EPHA10, IL33R, MPP2, OLFML2A, NDC80, TRMT11, PEAR1, CXXC5, BEND5, HYI, MTX1, FNDC11, SLC26A8, SLC35G2, PTP4A3, SCN8A, NT5C2, ITM2A, CALML6, ZNF608, CNOT7, PDE9A, ESCO1, CYREN, PKD1, CABP7, NFASC, C1RL, LIN7C, TAMALIN, NBN, NMNAT3, NTN4, RAPGEF3, TFEB, EPB42, FAHD1, CRB2, PYCR3, HEATR5B, COPS2, RGS3, SLURP1, KLHL28, RAD51AP1, BZW1, DLL3, PIK3R6, CNTROB, DPP7, BCAR3, EIF3E, SH2D1A, MAPK8IP3, NEUROG1, TNFRSF11A, RPL35, UNC5B, EPHA1, ICAM4, FASLG, TTYH3, FHAD1, CD72, SPIC, THBS1, KLRF1, GLTPD2, PLD6, PRSS27, H1-4, SLC4A1, CEP55, BDP1, EPCAM, FGFR1OP2, TTC14, SAMD11, KATNIP, ISG20, GPR153, BLVRB, SLC6A3, CYP24A1, RHCE, DEXI, TMTC3, P2RX2, RAB38, MYADM, TBL1XR1, MPO, FPGT, IL7R, EPHB2, CIMIP2A, CORO7, SIGLEC12, FBLN2, BOP1, TFPT, SAR1B, TTC7B, VPS36, VAV3, CP, NR2F6, EFCAB7, GLI1, HDAC11, GNG5, TMEM119, H2BC3, TTK, ATP13A5, MOB3B, TRANK1, BBS5, SAMD1, SLC27A1, ADAMTS7, QRICH2, HMBS, GLDN, SH3TC1, HIGD1A, KLHDC4, ARHGAP4, TUB, SLC38A5, ZFR2, POLM, BDH1, CSMD2, LMO1, LCN2, KCNQ2, OSBPL10, RSL24D1, TMEM64, FOXP2, ATP13A4, CD6, ACHE, SMG1, CCDC106, PLCD3, STK26, NUP205, CPAP, ZNF205, TG, ITGA4, C4BPA, CACNA1I, SFR1, YES1, MRPS22, PLEKHD1, EDEM3, HEMGN, TMOD2, VPS13A, ZFP14, IL21R, GMEB2, UNC5A, ATP7A, CHST15, ANKRD65, SUB1, SCN2A, MATR3, ERGIC2, MOB1B, AMBRA1, TAF1D, APOL3, ALOX15, KALRN, MEGF8, SPPL2B, NOS1AP, ORMDL1, SPTBN5, KBTBD8, GRIN2D, MYO15A, CRACD, COMMD5, NOS3, FLT4, ARL6, GGACT, HRH1, ZNF324, SYT5, ZNF862, NLGN2, CACNA1B, C1QL3, TNRC18, CTDSPL2, PFN3, DENND5A, IGFBP5, NKG7, NUBP2, ENAH, MORN2, CHORDC1, PPP6R1, AHI1, FRMD5, FGF14, SEMA4B, C1orf56, ZNF569, ZWILCH, GJD3, LMAN1L, VPS37D, TRAF4, APLNR, NYNRIN, NACC1, KIF3A, GPR55, TCF3, NME8, KRABD3, SRM, ADGRG5, PUS7L, ARB2A, SLC19A1, TEKTIP1, LTBP3, ZCRB1, USP35, STARD8, BBS10, VPS13B, C1QTNF12, PRMT3, DPEP2, THUMPD1, CCDC61, PRDM13, YBX3, PSMA3, ESF1, ZNF316, SENP7, QPRT, DIS3L2, NECAB2, ZNF148, ARRDC5, EXD3, AHNAK2, PRKCA, ZFHX2, NOTCH4, ZNF628, DPH5, DENND4C, SH3RF3, CDK18, SLC4A8, MICALL1, SLC7A11, CETN3, DSE, TBC1D16, RCAN2, HIVEP3, ZNF518A, CDH23, BAHCC1, LMBRD2, ZNRF3, PUS1, UBXN10, PBDC1, BCAM, CD34, RUNDC3B, MYL4, ANKRD33B, ANK1, HSPA4L, KIF5C, VWA1, ZBTB16, CHN1, MYNN, PLXNA2, LRRCC1, NPHP3, RBM11, SYT7, ITGA1, IGFBP7, LENG9, KLF1, DUSP1, FUT2, ZFTA, ALDH16A1, SOX4, KRT80, C2orf69, MOSMO, TGFBR3L, SPC25, AKAP5, BCL6B, CD3G, ODAD1, MCOLN2, NAALAD2, HK3, RRAS2, PPM1F, ARAP2, ZNF503, CAPN15, BCKDHA, HOXC6, C1D, NKIRAS1, WDFY4, OR52I1, IZUMO1R, SLC17A9, PPIG, DNAJC24, GFRA1, ROPN1L, HEATR9, PARPBP, SPATA9, BLNK, RPAP2, UBA6, TRIM35, SP4, WNK4, BLTP1, SLC22A23, KCNC4, KCTD6, MORN1, DBN1, SMC2, GNA15, SCN5A, NUP58, CLOCK, UBE2W, ADGRB1, FBXO45, ZSCAN10, MTERF2, STAT4, ANKRD42, TNIP3, CDCA2, PMEPA1, NIBAN3, PLEKHH3, GPR180, VPREB1, ATRX, COX5B, CAMTA2, YDJC, OPA3, C4BPB, ZNF658, LTN1, DNAH12, RIBC1, IL12RB1, CCDC186, SNAP91, TGM6, SLC12A7, RAD50, MOB3A, PEX11G, KIAA1328, RASAL1, ABHD3, PTPN11, SLC25A30, RASA4, TRAPPC13, CEP70, FCRL4, TMEM95, R3HDM4, NECTIN1, FOSL2, MIER3, LY96, EGR2, BCL2L10, CHRNA4, IMPA2, DHRS3, ALPL, LMO2, RBM38, STAB1, TRIOBP, TRIM8, FBXL14, MROH2A, MTREX, BRWD3, PTS, ABCB6, TSNAX, RAPGEFL1, SORCS2, PITPNM1, PLEKHA1, PAPLN, DDX52, DHFR, SLC22A1, CAMP, HIC2, RUFY3, ZBTB7B, SHISA2, DHX34, ANKRD12, RPS6KA6, SUSD3, GPT2, CA2, C8orf82, SLC39A10, SH2B3, BLOC1S5, ANKRD33, RUNDC3A, SLC7A5, CSPG5, ZNF804A, PIK3C2A, EVI2A, TRMT10A, GOLT1B, PJA2, DNTT, APOA2, SKI, EOMES, NR1D2, PDGFA, DOP1A, S100A4, AGTPBP1, GALNT17, NR4A1, POLR2F, FRMD8, PAK4, TAS1R3, SERTAD4, PITX2, LYL1, SACS, KCND1, HDAC7, OGFRL1, PLEKHN1, ABCD3, CERKL, CNPY3, WHRN, KLRK1, STK17B, PLPP7, HSPG2, EME2, CEP295NL, PALD1, SLC38A3, EFCAB8, GPR174, ATR, FBLN1, CENPW, BLK, FANCD2, COL5A1, SLC16A13, TMEM121B, INPP4B, TPGS1, PIGM, POMP, CDC42, ACTR6, TSPO2, NCAPG, GPR173, REEP3, APC, RSPH6A, CSF2, B4GALNT3, OTUD6B, MIPEP, SIGLEC10, ADGRD1, MYBL1, CENPE, SKIC3, KRT77, ABCB9, DBF4, PLD4, NEIL1, USP15, POLE2, ANKRD24, SPECC1, CFAP99, SMIM30, SCOC, UBE2Q2, CACNA1A, ADAM8, RPL9, CGA, COX6C, LYPLA1, CNN3, ASIC4, IBA57, ACER3, CBLB, TENM1, GPR31, DMRT2, NPNT, KCNJ12, FOXO3, RILPL1, TOM1L2, ERGIC1, GALNT16, IL9R, GNPDA2, MZT1, BCAR1, MAFK, SALL2, PTK7, SLC27A3, KLRD1, CLCN2, ARSD, ALG10, CENPK, KIF18A, RIMS3, PTPRG, PACSIN1, PIK3R2, CACNB4, TUBB6, PTGER1, POT1, BBS7, TMEM175, SLC25A34, CHRM1, PLAAT4, CORO2A, PLXNB2, CYP20A1, PRIM2, CWC22, NHERF2, JUND, ASCC3, TRIM10, AKAP12, HYDIN, TMEM74B, NGB, ZDHHC17, STARD4, LAMA5, CRTC2, SAMSN1, MICALL2, BMP3, SLC6A13, KPNA5, OSBPL3, VPREB3, CST7, RNF43, RBM20, CAVIN1, AJUBA, TBX6, IGF2BP3, LIMD1, GREB1, PKN3, ARHGEF15, HAGH, NUF2, TBC1D15, ISYNA1, RNF207, COLGALT1, TBK1, SSC4D, GGN, BBC3, SAMD10, CCL5, CENPF, MMS22L, KIRREL1, HOOK1, FOSB, SH2B2, TPPP3, HSD17B1, ITGB4, LY6G6F, RPL7, MCF2L, MASTL, PPIL3, IPO11, LARP7, INKA2, HR, CACNA2D3, CHD9, THEMIS, CENPI, PHF6, PLEKHF1, CPAMD8, RPH3AL, STAM2, DENND1B, TRPC1, RAI2, SPTA1, RNMT, CYB5D2, COL26A1, CLEC16A, ALX3, SPATA1, HLX, GPR171, PEAK3, SOCS4, SDC2, ECEL1, BEGAIN, ETNK1, NEURL4, CPXM1, APBA3, BSND, LAMA3, PKLR, TMEM33, KYNU, PDIK1L, SLC11A1, HEG1, FBXO5, KLHL33, ASIC1, ROR1, TP73, METRNL, SPIB, FLYWCH1, PLXNB1, VWA5B2, IRF5, NOP58, PROK2, KIAA1217, SLC2A6, JCHAIN, PTPN22, PRR33, CILP2, FCRL1, PHOSPHO1, CLEC17A, FOS, ATAD5, MGAT4A, NUP62CL, TDRP, CD177, COL11A2, GRN, GRWD1, NLN, LRRC59, CDH24, IL12RB2, TMIGD2, XK, HPCAL1, EPHB6, SESN1, CHAD, EGR3, SBNO2, HSPA13, DDC, PRMT9, UFL1, OCIAD2, PITPNM2, MBLAC1, KCTD1, DBP, RPS29, DMTN, NME3, CACFD1, MROH6, PTPRR, PHC3, SLC22A16, DEFB4B, PTPRS, RIF1, PARD6B, ODR4, KDM6B, DMPK, INPP5E, CUEDC1, DAPL1, C1orf141, MAGED4B, A2M, EBF1, LIM2, WWC1, NCLN, ALAS2, FCMR, LARP1, CAPS, GPIHBP1, DPYSL3, RECQL, NOTCH1, TLCD4, DIPK1A, BRIP1, OSGIN2, LMAN1, RESF1, AP5B1, AASS, LRRN2, SPTB, BCAP29, P3H3, ADGRL2, CIC, CYRIA, DHX29, TMEM106B, AANAT, CCDC154, RYR2, TMCC2, TMEM68, MOCS2, PON3, SYNE1, AMY2A, SCN4A, ADHFE1, RBFOX1, OBI1, ZBTB45, ODF2L, PGK1, THSD1, DUSP3, EPHA2, HELLS, B9D2, CALM1, OSM, SLC6A9, ZNF292, SYNPO, PDS5B, KIAA0930, CC2D2A, JAM3, RAG1, GTPBP6, BEST3, DUOXA2, LIMS2, SKA3, LLPH, ACACA, DUSP5, MEGF6, FGD5, SETD1B, JUN, RBM19, HCST, STAG2, CHEK1, FRAT1, NTHL1, GOSR1, DUSP6, ZBTB41, TSPAN4, ANKRD53, EGR1, NR4A2, PHRF1, ARHGAP23, IL6R, PTCRA, PTCH1, KIF11, RFESD, TOGARAM2, AR, SAP25, CHKA, PLS1, DHX36, TRAT1, CHADL, IGFALS, ZFYVE28, IGFBP4, GPR82, MISP, MPRIP, DNASE1L1, SPHK1, NPHP4, PPP1R3G, AURKAIP1, RAP2A, OSGIN1, NEXN, HEPACAM2, ARHGAP11A, ADAMTS2, CDADC1, C8G, ZNF280C, RAB8B, ZNF711, TAF9B, CPVL, UBTD1, RNF141, LSM5, SCN9A, CLSPN, IGSF9, CHST3, TRIP11, HP, GFOD1, WRN, C16orf96, DTL, AHSP, DGKG, UNC5CL, NSRP1, RIN1, SLC30A6, ATP2C2, MDK, AHDC1, PRPF40A, YWHAQ, H1-3, SLC49A3, RHPN1, DCLRE1A, POLR3G, IL17D, CSGALNACT1, CACTIN, TBX22, PRKAR2A, CDK1, DBT, MRPL47, FBN3, CPNE5, SEMA4A, ATP5PF, KATNBL1, GABRA5, EPOP, ZDHHC2, PLEKHG5, ENPP5, NMD3, SACK1E, RAB3IL1, CA1, SIK1, PAGE4, AXIN1, KNL1, UBR1, FOXK1, DOT1L, CTSW, UBXN2A, IDI1, SHD, CCR4, IL4R, WWTR1, COPB1, RPL32, MTBP, ABCC6, SLC38A8, OASL, QSER1, RSBN1, SLC39A8, BMP4, CA13, BST2, CCDC116, ARHGAP45, TCF21, PAQR9, AVPR2, LRP3, RHOT2, PRRG2, MAFB, ENKD1, RBL1, MGLL, JKAMP, TNS3, ZC3H4, PRKACB, EVA1B, PIGL, IQCN, BMPR1A, FBLIM1, ZBTB44, CGRRF1, CARD6, JAKMIP2, SIPA1L3, ARHGEF3, ITPRIP, MAP1S, TLE1, C16orf46, C5orf22, EHBP1, AFDN, FADS2, BHLHE40, DNAH2, OR6K6, RAB15, ADAMDEC1, LRFN1, PTPN4, THAP6, SGO1, CELSR1, TCIRG1, PRRT1, ZNF507, FDX2, GPSM1, ISM2, APC2, DACT2, BLOC1S4, PPM1K, RGS19, PTX4, ANXA3, BLOC1S3, IKZF3, EMC2, SELE, HEATR5A, SHANK3, PRAG1, SCEL, IFIT5, IRAK1, MAPT, CPA3, PRR36, MYZAP, KIF5A, FANCL, ATAD2, TWF1, GPR34, KLRC1, ALDH1A2, CALML3, BRSK1, FAM181B, LYSMD3, MCM8, UFSP1, RLN3, KEL, ZNF644, AIRE, IGSF8, UTRN, CD22, CASP8AP2, CD69, MBLAC2, SOWAHD, ESM1, COL6A3, RANBP2, GLMN, CIBAR2, SDC3, TGM2, EIF5A2, LRRC4, FAM47E, ACSS1, OBSL1, MDGA1, LIMK1, ARRB1, TMEM267, OSBP2, MXI1, CLN8, BBS12, TOP2A, VASN, GRPEL2, PHIP, CDC7, ICAM5, DCDC2B, RXRA, RAC3, PODXL2, ANKRD46, PRXL2C, STK39, LRRC24, FRYL, KIF9, KCP, PANK3, GRTP1, CGREF1, HDGF, B3GNT5, CHIC1, SLC22A13, FSD1L, BAMBI, ARL4A, GZMK, COQ3, HLTF, DCAKD, CEP128, CCDC187, EBF4, KLF4, MEF2D, FAAP100, CMPK1, RAI1, GMFB, FAM135A, CD200R1, GNA11, FJX1, EPS8L1, RNFT1, BCL7A, MAP4, SGO2, MYB, CDKN2A, FBXO46, TRIM59, BRCA2, B3GNT8, NDNF, PRR12, TBX21, G0S2, TBC1D4, CNPY1, SLC16A11, XIAP, FAM81A, ITPKB, CEBPE, LILRB3, G2E3, PROM1, CCDC40, N4BP3, NLRX1, DNAL4, HDAC4, IFNG, SMAD5, TASOR, ACKR1, RNGTT, NDUFAF4, HGH1, CCNC, RNF125, PAQR7, BUB1B, SEPHS2, FGFR3, PRLR, NYAP1, PHYKPL, PADI6, DNAJB14, ZNF467, C6orf141, FOXN2, WNK2, MTA1, FGD2, TMEM130, CFAP46, KCNQ1, FAM117A, KCNH3, APPL1, PTPRC, ZBTB7A, RNF39, ZNF423, MRAS, CEP97, CHCHD2, CFAP97, XCL1, ZNF703, EPS8L2, CLDND2, GYPA, CYB561A3, PPP1R3F, ACSBG2, SMARCAD1, CUL2, POLRMT, PTPN13, CD96, WDHD1, PPP1R15A, PPP1R16A, PLXDC1, CABIN1, FHL2, KLRG1, MED26, ANKRD26, ZXDB, RD3, PELP1, MCM6, DVL2, LRP5, PLA2G10, ICOSLG, BET1, CD28, ATP7B, SNX22, CIP2A, GJA5, LXN, MRC2, RAB44, CASQ1, SOX12, NOD1, RGS9, BIRC6, ETFRF1, ZDBF2, FAM76B, CX3CR1, CEP83, PEG3, KCNK12, SHCBP1, ORC5, AMZ1, GRHL1, NCOR2, SNRPG, PRDM1, ESCO2, KLF12, B3GNT7, NIPBL, COL18A1, PDLIM2, SAMD3, PLCB3, WDR89, IRS1, ZSWIM9, SPATA33, ZNF513, TMEM181, DNM2, RLIG1, GATM, UBE2T, RPS5, ARHGEF37, AKAP11, MN1, TMEM141, HSPA14, SPATS2L, ELMOD2, PDE6G, RCN2, PROM2, RASL10A, HSF2, EEPD1, EPHX3, ZNF683, CD70, ALDH3B1, DNMT3B, SOBP, SHISA8, SYCP2, MAPK8IP1, SPOCK2, ENPP4, TAF2, TVP23B, GRB10, CAMK2B, ZNF296, OTUD4, CNIH1, FSCN1, ITGB3BP, ADCY4, ARHGEF11, TP53I11, ZBTB46, TPCN2, U2AF1L4, MIS18BP1, LRFN4, SEMA4C, PKIB, ARHGEF40, EHD4, STIL, LENEP, HAS1, SYTL2, KMT5C, AK1, NDOR1, PLXNB3, MAPK15, JAG1, CARMIL3, PRSS33, CD8A, EXOC6, CD19, CBFA2T3, THAP5, TRAPPC12, SLC2A9, MAPK11, TMEM259, MAD2L1, NR3C2, RORA, ZNF365, PI16, TTC28, RRAD, NHSL3, SMCHD1, NUP35, OTUD7A, ENTREP3, TMEM187, AXIN2, LYPD2, BRMS1L, CRY1, HGFAC, SH2D2A, ULK1, MYPOP, FANCB, HSPA1A, CAPN8, ALDH3A1, SPATA13, TES, PRDM16, TERT, ZFP41, KLHL21, TMEM45A, ZNF496, RELT, BAIAP2L2, GPR141, KLF9, VASH1, TRIO, CEP170B, IER5L, SNX16, GNMT, ADCY6, TRIM72, ZNF181, FOXJ1, FHDC1, ARL5B, ZNF667, TICAM1, HBEGF, WDR97, SLC35F2, HIP1R, GATD3, PIGQ, TLR5, EOGT, PUS10, USP44, TIGIT, CXCR3, CDON
Column: peerj-10-13743-s004.xlsx-Sheet6-Unnamed_4
Caption: were differentially expressed in the two comparisons (Fig. 1D). All DEGs are shown in **Supplementary 2**  Enrichment of DEGs and other information  Click here for additional data file

Paper: PMC9310792
